Paper: PMC11599708
Source: Rummagene, which extracts columns of genes from supplementary tables. Genes are given as human symbols even where the study used another organism, and not in the table's order.

Column: 41467_2024_54710_MOESM2_ESM.pdf-28-Unnamed_0
Genes (12): CLEC4C, CSF2RB, FCN1, GATA2, JCHAIN, KLRK1, LYZ, S100A8, S100A9, TCF4, TPSAB1, TPSB2

Column: 41467_2024_54710_MOESM2_ESM.pdf-30-Unnamed_0
Genes (17): CCL22, CCR7, CD86, CXCL8, FSCN1, GPM6B, IL10, IL1B, IL1RN, IL6, LAMP3, MRC1, MYH11, NOTCH3, PECAM1, SELENOP, SPP1

Column: 41467_2024_54710_MOESM2_ESM.pdf-32-Unnamed_0
Genes (17): BATF3, CD1C, CD1D, CD69, CD8A, CLEC10A, CLEC9A, GZMA, GZMK, HSPA6, HSPA8, IFNG, IL7R, LAG3, PDCD1, TCF7, XCR1

Column: 41467_2024_54710_MOESM2_ESM.pdf-34-Unnamed_0
Genes (15): CD69, CD83, CXCL13, CXCL14, FOXP3, HAVCR2, IL2RA, IL7R, LAG3, LAYN, NAMPT, PDCD1, PI16, RORA, TCF7

Column: 41467_2024_54710_MOESM5_ESM.xlsx-Table_S2-Unnamed_1
Genes (30): A2M, ADAMDEC1, APOE, AQP1, CAVIN1, CCN1, CD59, CD69, CD83, CFD, CLDN5, COL18A1, CXCL14, DCN, ECSCR, FBLN1, FOSB, GNG11, H3-3B, HLA-DQB1, HLA-DRA, LTB, LUM, MS4A1, NR4A2, PECAM1, PTGDS, TM4SF1, TSC22D3, VWF

Column: 41467_2024_54710_MOESM5_ESM.xlsx-Table_S2-Unnamed_2
Genes (27): C1S, C3, CCDC80, CD74, CD79B, CLDN4, CXCL1, CXCL2, DCN, ELF3, EMP1, EPCAM, HLA-DPA1, HLA-DPB1, HLA-DRA, HLA-DRB1, KRT19, KRT8, LTB, MEDAG, MS4A1, MT2A, PHGR1, PIGR, PTMA, SERPINE1, SPINK1

Column: 41467_2024_54710_MOESM5_ESM.xlsx-Table_S2-Unnamed_3
Genes (29): CD3D, CD74, COL1A2, COL3A1, CPVL, CST3, CXCL13, CXCL14, F3, FKBP5, HLA-DPA1, HLA-DPB1, HLA-DQA1, HLA-DRA, HLA-DRB1, IDO1, LYZ, MAF, NBL1, NR3C1, PDGFRA, PLAT, POSTN, RBPJ, RGS1, SLA, SRGN, SULF1, TGFBI

Column: 41467_2024_54710_MOESM5_ESM.xlsx-Table_S2-Unnamed_4
Genes (29): ANXA1, CD69, CLU, COL1A2, CXCL8, GPX1, HLA-DPA1, HLA-DPB1, HLA-DQB1, HLA-DRA, HLA-DRB1, IFITM3, IGFBP4, IL7R, JAML, LTB, MT2A, MYADM, NCOR2, PTGER4, S100A6, S100B, SAMHD1, SPARC, SPARCL1, TNFAIP3, TYMP, VIM, YPEL5

Column: 41467_2024_54710_MOESM5_ESM.xlsx-Table_S2-Unnamed_5
Genes (29): ALOX5AP, BATF, C7, CCDC80, CD74, CSF2RB, CTLA4, CXCL12, DCN, DPT, DUSP4, FBLN1, GPR183, GZMB, HLA-DQA1, HLA-DRA, HLA-DRB1, IL2RA, KCNN3, LTB, MGP, PLAC8, RGS1, SAT1, SLC20A1, THBS4, TIGIT, TNFRSF18, TNFRSF1B

Column: 41467_2024_54710_MOESM5_ESM.xlsx-Table_S2-Unnamed_6
Genes (29): ACTA2, ACTG2, CALD1, CCL3, CCL3L1, CCL4, CCL4L2, CCR6, CXCL2, CXCL8, DSTN, DUSP4, G0S2, IL1B, IL1RN, MAF, MT-CO3, MYH11, MYL9, MYLK, NAMPT, RGS1, SOD2, SPOCK2, TAGLN, TENT5C, TNFAIP3, TPM1, TPM2

Column: 41467_2024_54710_MOESM5_ESM.xlsx-Table_S2-Unnamed_7
Genes (28): ADIRF, B2M, C1QA, C1QB, C1QC, CCL3, CCL4, CCL4L2, CCL5, CD8A, GZMA, GZMH, HSPA1A, IFNG, IGFBP7, LGMN, MCAM, MYL9, NKG7, NOTCH3, NR2F2, PDGFRB, RGS16, RGS5, RNASE1, SELENOP, STAB1, TMSB4X

Column: 41467_2024_54710_MOESM5_ESM.xlsx-Table_S2-Unnamed_8
Genes (28): APOC1, APOE, C1QA, C1QB, C1R, CCL5, CFD, CLEC3B, CLU, CTSB, CTSD, DCN, EFEMP1, EXOSC7, FCGR3A, FOSB, FTH1, FTL, HLA-DRB1, HSPA6, KLRB1, MGP, MT-CO2, MT-CO3, PLA2G2A, RGS2, SERTAD1, SFRP2

Column: 41467_2024_54710_MOESM5_ESM.xlsx-Table_S2-Unnamed_9
Genes (26): ATF3, CCL5, CPA3, CTSG, GATA2, GLUL, GNLY, GZMA, GZMB, GZMH, HDC, HOPX, KIT, KLRC4-KLRK1, KLRD1, KLRK1, MS4A2, MT-ND5, NKG7, NR4A2, PRF1, RGS1, TPSAB1, TPSB2, VWA5A, ZNF331

Column: 41467_2024_54710_MOESM5_ESM.xlsx-Table_S2-Unnamed_10
Genes (24): ANKRD12, BASP1, BIRC3, CCR7, CD83, CDKN1A, CHD2, FSCN1, HERPUD1, HLA-DRA, IDO1, IL7R, JCHAIN, MZB1, NKTR, PRRC2C, RBM25, RNF213, SMCHD1, SSR4, SYNE2, TMSB10, TXN, UTRN

Column: 41467_2024_54710_MOESM5_ESM.xlsx-Table_S2-Unnamed_11
Genes (21): CCL4, CCL4L2, CCL5, CCR5, FCN1, GZMA, GZMB, GZMH, GZMK, IFI30, JCHAIN, LYZ, MT-CO3, NKG7, S100A4, S100A8, S100A9, SERPINA1, SLAMF7, SLC11A1, TIMP1

Column: 41467_2024_54710_MOESM6_ESM.xlsx-Sheet1-Supplementary_Table_3_Genes_used_to_annotate_scRNA-seq_cell_clusters_in_this_study_and_their_related_reference
Genes (59): ADAMDEC1, BATF3, CCL22, CCR7, CD1C, CD1D, CD274, CD69, CD83, CD86, CD8A, CLEC10A, CLEC4C, CLEC9A, CSF2RB, CXCL13, CXCL14, CXCL8, FCN1, FOXP3, FSCN1, GATA2, GPM6B, GZMA, GZMK, HAVCR2, HSPA6, HSPA8, IFNG, IL10, IL1B, IL1RN, IL2RA, IL6, IL7R, JCHAIN, KLRK1, LAG3, LAMP3, LAYN, LYZ, MRC1, MYH11, NAMPT, NOTCH3, PDCD1, PECAM1, PI16, RORA, S100A8, S100A9, SELENOP, SPP1, TCF4, TCF7, TIGIT, TPSAB1, TPSB2, XCR1
